Paper: PMC9701141
Source: Rummagene, which extracts columns of genes from supplementary tables. Genes are given as human symbols even where the study used another organism, and not in the table's order.

Column: 43018_2022_456_MOESM2_ESM.xlsx-Supplementary_Table_5-Unnamed_1
Caption: for inflammation and stress response (Fig. 5a, Extended Data Fig. 7a–c and Supplementary Tables **1**)  Supplementary Tables 1–6
Genes (27): CCL2 CCL3 CCL4 CCL5 CCL7 CSF1 CSF2 IFNG IL10 IL13 IL17A IL18 IL1A IL1B IL2 IL22 IL27 IL3 IL31 IL4 IL5 IL6 IL9 LIF TGFB1 TNF VEGFA

Column: 43018_2022_456_MOESM2_ESM.xlsx-Supplementary_Table_5-Unnamed_9; 43018_2022_456_MOESM2_ESM.xlsx-Supplementary_Table_5-Unnamed_17
Caption: for inflammation and stress response (Fig. 5a, Extended Data Fig. 7a–c and Supplementary Tables **1**)  Supplementary Tables 1–6
Genes (26): BTC CSF1 CSF2 IFNG IL10 IL13 IL18 IL19 IL1A IL1B IL2 IL22 IL27 IL2RA IL3 IL31 IL33 IL4 IL5 IL6 IL7 IL7R IL9 LIF TNF VEGFA
